Paper: PMC7771667
Source: Rummagene, which extracts columns of genes from supplementary tables. Genes are given as human symbols even where the study used another organism, and not in the table's order.

Column: pone.0244656.s012.docx-0-Enzyme
Caption: as the percentage of uninhibited activity. Experimental conditions of each MMP are described in **S2 Table**  MMP enzymatic assay conditions.(DOCX)  Click here for additional data file
Genes (11): MMP12, MMP16, MMP7, MMP10, MMP2, MMP13, MMP8, MMP17, MMP15, MMP3, MMP14

Column: pone.0244656.s011.docx-0-Enzyme
Caption: 2. Additionally, they did not show any inhibitory activity against the other tested MMPs (**S1 Table**)  MMP inhibitory activities of inhibitors against eight MMPs.The cross-reactivities against MMP-3, -7, -10, -12, -14, -15, -16, and -17 were measured by enzymatic assay using peptide substrate. Each active MMP was incubated with inhibitors (1 μM), and then the peptide substrate (10 μM 3168-v for MMP-3, 10 μM 3226-v for the other MMPs) was added as described under “Materials and methods.” Enzymatic activity was determined by monitoring the hydrolysis of the peptide substrate and each remaining enzymatic activity was normalized to the activity in the absence of inhibitors. Data are shown as the mean ± S.D. (n = 3).(DOCX)  Click here for additional data file
Genes (8): MMP10, MMP17, MMP16, MMP15, MMP12, MMP3, MMP7, MMP14
